Source: Rummagene, which extracts columns of genes from supplementary tables. Genes are given as human symbols even where the study used another organism, and not in the table's order.

Genes (16): TLR4 GSTP1 PPARG CYP1A1 PTGS2 MCC MMP9 IL6 HIF1A AKT1 HSP90AA1 HNF4A TNF CYP3A4 IL1B PPARA
Column: 12263_2024_Article_748.nxml-Table_2-Rank_methods_in_CytoHubba

Genes (15): PPARG MMP9 TNF AKT1 NOS3 MMP2 MAPK14 PTGS2 HSP90AA1 IL6 TLR4 PLG IL1B PPARA HIF1A
Column: 12263_2024_Article_748.nxml-Table_2-Unnamed_2

Genes (15): HNF4A GSTP1 PPARA IL1B AKT1 TNF CYP3A4 HSP90AA1 CYP1A1 PTGS2 MMP9 TLR4 IL6 HIF1A PPARG
Column: 12263_2024_Article_748.nxml-Table_2-Unnamed_3

Genes (15): HIF1A NOS3 TLR4 CYP1A1 PPARG MMP9 PPARA IL6 GSR PTGS2 IL1B HSP90AA1 AKT1 TNF CYP3A4
Column: 12263_2024_Article_748.nxml-Table_2-Unnamed_4

Genes (15): CYP1A1 AKT1 PPARA GPX1 IL6 PPARG TLR4 PTGS2 CYP3A4 HIF1A HSP90AA1 GSTP1 GSR TNF IL1B
Column: 12263_2024_Article_748.nxml-Table_2-Unnamed_5

Genes (10): PPARG TNF PPARA PTGS2 TLR4 HIF1A AKT1 HSP90AA1 IL6 IL1B
Column: 12263_2024_Article_748.nxml-Table_3-Gene

Genes (8): TLR4 IL6 ADH1B TNF ADH5 ADH1A IL1B ADH1C
Column: 12263_2024_Article_748.nxml-Table_4-Target

Paper: PMC11267778
